Paper: PMC2526197
Gene lists read by software from the paper's tables and supplementary files (Rummagene). Names were converted to human gene symbols, whatever the organism studied; row order is not kept.

Column: jem2052019.nxml--Chemokine
Caption: MIP-2 (Fig. 2 c). The kinetic parameters, as determined by SPR, are shown in **Table I**  Binding characteristics of Evasin-1 and -3 as determined by SPRCCL3CCL3L1mMIP-1αCCL4mMIP-1βCXCL1CXCL8KCMIP-2
Genes (6): CALCA CCL3 CCL3L1 CCL4 CXCL1 CXCL8
